Paper: PMC12368266 (part 2 of 3)
Gene lists read by software from the paper's tables and supplementary files (Rummagene). Names were converted to human gene symbols, whatever the organism studied; row order is not kept.

Column: 41467_2025_62756_MOESM6_ESM.xlsx-LFQ_HDBP-modified_proteins-Uniprot_Reference
Genes (461): AARS2 AASS ABAT ABCB10 ABCB7 ABHD10 ABHD11 ACAA2 ACAD10 ACAD8 ACAD9 ACADM ACADSB ACADVL ACAT1 ACO2 ACOT1 ACOT9 ACSF2 ACSF3 ACSS1 ACSS3 ACTN4 ADPRS AFG3L2 AK3 AK4 ALAS1 ALDH18A1 ALDH1B1 ALDH2 ALDH4A1 ALDH5A1 ALDH7A1 ANGEL2 ANKS4B ARG2 ARL2 ATAD3A ATP1A1 ATP5F1A ATP5F1B ATP5F1C ATP5F1D ATP5IF1 ATP5ME ATP5MG ATP5MK ATP5PB ATP5PD ATP5PF ATP5PO ATPAF1 ATPAF2 BAG6 BCKDHA BCKDHB BCKDK BCS1L BPHL BRPF3 C1QBP CARS2 CBR4 CCDC51 CDK5RAP1 CHCHD1 CISD3 CLPP CLPX COASY COQ3 COQ5 COQ8A COQ8B COX4I1 COX5A COX5B COX7A2 COX7A2L COX7C CPNE3 CPS1 CPT2 CRAT CRYZ CS CUTA CYC1 CYP51A1 CYP7B1 D2HGDH DAP3 DARS2 DBT DGUOK DHRS2 DHTKD1 DHX30 DLAT DLD DLST DMAC2 DMAC2L DNAH17 DNAJA3 DRC7 DTYMK EARS2 ECH1 ECHDC1 ECHS1 ECI2 EIF5A ELAC2 ERAL1 ERH ETFA ETFB ETFRF1 ETHE1 FAHD1 FAM162A FASTKD2 FASTKD4 FASTKD5 FBP1 FDPS FDX1 FDX2 FDXR FECH FH FHIT FKBP4 FLAD1 FMC1 FOXRED1 FRMPD1 FXN GADD45GIP1 GARS1 GATC GCDH GCSH GFM1 GFM2 GLDC GLRX2 GLRX5 GLS GOT2 GPX1 GRPEL1 GRSF1 GSR GTPBP10 GUK1 H4C1 HADH HADHA HADHB HDHD3 HDHD5 HINT2 HNRNPA2B1 HNRNPK HSCB HSD17B10 HSDL2 HSPA9 HSPD1 HSPE1 IARS2 IDE IDH2 IDH3A IDH3B IDH3G IDI1 IMMT ISCU ISOC2 IVD KARS1 KGD4 KIF20B L2HGDH LAP3 LARS2 LDHA LETM1 LIAS LONP1 LRPPRC LRRIQ1 LYRM2 LYRM7 MACROD1 MALSU1 MARS2 MCAT MCCC2 MCU MCUB MDH2 ME2 METTL15 METTL17 METTL6 METTL9 MGME1 MIEF1 MIPEP MMAB MMUT MPC2 MPST MRM3 MRPL1 MRPL10 MRPL11 MRPL12 MRPL13 MRPL14 MRPL15 MRPL16 MRPL19 MRPL2 MRPL20 MRPL21 MRPL22 MRPL24 MRPL28 MRPL3 MRPL30 MRPL32 MRPL33 MRPL34 MRPL36 MRPL37 MRPL38 MRPL39 MRPL4 MRPL40 MRPL41 MRPL42 MRPL45 MRPL46 MRPL49 MRPL52 MRPL54 MRPL55 MRPL9 MRPS10 MRPS11 MRPS12 MRPS15 MRPS16 MRPS17 MRPS18A MRPS18B MRPS18C MRPS22 MRPS24 MRPS26 MRPS27 MRPS28 MRPS30 MRPS31 MRPS34 MRPS35 MRPS5 MRPS6 MRPS7 MRPS9 MRS2 MSRB2 MT-ATP8 MT-CO3 MT-ND1 MTERF2 MTERF3 MTERF4 MTHFD1L MTHFD2 MTIF2 MTIF3 MTNAP1 MTO1 MTPAP MTRF1L NADK2 NCOR1 NDUFA10 NDUFA12 NDUFA2 NDUFA5 NDUFA6 NDUFAB1 NDUFAF1 NDUFAF2 NDUFAF3 NDUFAF4 NDUFAF5 NDUFAF6 NDUFAF7 NDUFB11 NDUFB3 NDUFB4 NDUFB6 NDUFB8 NDUFB9 NDUFS1 NDUFS2 NDUFS3 NDUFS4 NDUFS6 NDUFS7 NDUFS8 NDUFV1 NDUFV2 NDUFV3 NENF NFS1 NFU1 NGRN NIPSNAP1 NIPSNAP2 NLN NME4 NNT NOA1 NSUN2 NSUN4 NT5DC2 NT5DC3 NTPCR NUBPL NUDT19 NUDT6 NUDT8 NUTM1 OAT OGDH OXA1L PAM16 PAPPA2 PARK7 PARL PARS2 PC PCCB PCLO PDE12 PDHA1 PDHB PDHX PDK1 PDK2 PDK3 PDP1 PDPR PITRM1 PLPBP PMPCA PMPCB PNKD PNPLA8 PNPO PNPT1 POLDIP2 POLG POLRMT PPA2 PPIF PPP2R1A PPTC7 PRDX1 PRDX3 PREPL PRORP PTCD3 PTGES2 PTGR3 PTPMT1 PUS1 PYCR2 QRSL1 QTRT1 RARS2 RBFA RCC1L REXO2 RPS10 RTN4IP1 SARS2 SDHA SDHAF2 SDHAF3 SDHB SETD2 SHMT2 SLC25A11 SLC25A15 SLC25A20 SLC25A24 SLC25A3 SLC25A32 SLC30A9 SNX24 SPG7 SPRYD4 SSBP1 STMN4 STOML2 SUCLA2 SUCLG1 SUCLG2 SUPV3L1 TACO1 TAGLN2 TAMM41 TARS2 TFAM TFB2M THNSL1 TIMM44 TIMM50 TIMMDC1 TMEM223 TMEM65 TMEM69 TMEM70 TMLHE TOP1MT TOP3A TRAP1 TRMT10C TRMT11 TRMT44 TRMU TRUB1 TSFM TST TUFM TXN2 TXNRD2 UQCC1 UQCC2 UQCRB UQCRC1 UQCRC2 UQCRQ VARS2 VWA8 WARS2 XPNPEP3 YARS2 YWHAE ZC3H14

Column: 41467_2025_62756_MOESM7_ESM.xlsx-Probe_mix_LBP_and_HBP-Unnamed_1
Genes (348): AARS2 AASS ABAT ABCB10 ABCB7 ABHD10 ABHD11 ACAA2 ACAD10 ACAD9 ACADM ACADSB ACAT1 ACO2 ACOT1 ACOT9 ACSF2 ACSF3 ACSS1 ADO AFG3L2 AK3 ALAS1 ALDH18A1 ALDH1B1 ALDH2 ALDH4A1 ALDH5A1 ALDH7A1 ARG2 ARL2 ATAD3A ATP5F1A ATP5F1B ATP5F1C ATP5IF1 ATP5MG ATP5MK ATP5PB ATP5PD ATP5PF ATP5PO ATPAF1 BAG6 BCAT2 BCKDHA BCKDK C1QBP CARS2 CBR4 CCDC51 CDK5RAP1 CHCHD1 CISD3 CLPTM1 CLPX COASY COQ5 COQ8A COQ8B COX4I1 COX5A COX5B COX7C CPOX CRYZ CS CYC1 CYP51A1 DAP3 DARS2 DBT DHTKD1 DHX30 DLD DMAC2L DNAJA3 DTYMK EARS2 ECH1 ECHDC1 ECHS1 ECI1 ECI2 EEF1A2 EIF5A ELAC2 ERAL1 ETFA ETFB FAM162A FARS2 FASTKD2 FASTKD4 FASTKD5 FDX1 FDX2 FDXR FECH FH FMC1 FOXRED1 FXN GADD45GIP1 GARS1 GATC GATD3 GCDH GCSH GFM1 GFM2 GLDC GLS GLUD1 GOT2 GPT2 GRPEL1 GRSF1 GSR GTPBP8 GUF1 H2BC12 H4C1 HADH HADHA HADHB HARS2 HDHD3 HNRNPA2B1 HSCB HSD17B10 HSDL2 HSPA9 HSPD1 HSPE1 IARS2 IDH2 IDH3A IDH3B IDH3G IMMT ISCU ISOC2 IVD KGD4 L2HGDH LAP3 LARS2 LETM1 LONP1 LRPPRC LRRC10B LYPLAL1 LYRM7 MALSU1 MARS2 MCCC1 MCCC2 MCU MDH2 ME2 METTL15 METTL9 MGME1 MIPEP MMUT MPC1 MPST MRM3 MRPL1 MRPL12 MRPL13 MRPL14 MRPL16 MRPL19 MRPL20 MRPL21 MRPL22 MRPL24 MRPL28 MRPL32 MRPL33 MRPL34 MRPL36 MRPL37 MRPL38 MRPL39 MRPL4 MRPL40 MRPL41 MRPL45 MRPL46 MRPL47 MRPL54 MRPL55 MRPL58 MRPS10 MRPS11 MRPS15 MRPS17 MRPS18A MRPS18B MRPS18C MRPS2 MRPS22 MRPS25 MRPS26 MRPS27 MRPS30 MRPS31 MRPS34 MRPS35 MRPS5 MRPS6 MRPS7 MRPS9 MSRB2 MT-ATP8 MT-CO3 MT-ND1 MTERF3 MTERF4 MTHFD1L MTHFD2 MTIF2 MTNAP1 MTO1 MTPAP MTRES1 MTRF1L MTRFR NADK2 NDUFA10 NDUFA12 NDUFA2 NDUFA5 NDUFA6 NDUFA7 NDUFAB1 NDUFAF1 NDUFAF2 NDUFAF3 NDUFAF4 NDUFAF5 NDUFB11 NDUFB3 NDUFB4 NDUFB6 NDUFB8 NDUFB9 NDUFS1 NDUFS2 NDUFS3 NDUFS6 NDUFS7 NDUFS8 NDUFV2 NENF NFATC3 NFS1 NGRN NIPSNAP3A NNT NSUN2 NT5DC2 NUBPL OAT OGDH OXA1L OXCT1 PAM16 PARL PC PDE12 PDGFRB PDHA1 PDHB PDHX PDK1 PDK3 PDPR PITRM1 PMPCA PMPCB PNKD PNPT1 POLDIP2 POLRMT PPA2 PRDX3 PREPL PRIM2 PRORP PTCD3 PTGR3 PYCR2 QRSL1 RBFA RCC1L REXO2 RPL35A RPS10 RTN4IP1 SARS2 SDHA SDHAF3 SDHB SHMT2 SLC25A11 SLC25A3 SLC30A9 SPRYD4 SSBP1 STARD9 STOML2 SUCLA2 SUCLG1 SUPV3L1 TACO1 TERF2IP TFAM TFB2M TIMM44 TIMM50 TMEM223 TMEM65 TMLHE TRAP1 TRMT10C TRMU TRUB1 TSFM TST TSTD1 TUBA1C TUFM TWNK TXN2 UQCC1 UQCRC1 UQCRC2 UQCRFS1 UQCRQ VARS2 VIM VWA8 WARS2 XPNPEP3

Column: 41467_2025_62756_MOESM7_ESM.xlsx-ICAX_LBP_and_HBP-Unnamed_1
Genes (338): AARS2 AASS ABCB10 ABCB7 ABHD10 ABHD11 ACAA2 ACAD10 ACAD9 ACADM ACADSB ACAT1 ACO2 ACOT1 ACOT9 ACSF3 ACSS1 ADO AFG3L2 AK3 ALDH18A1 ALDH1B1 ALDH1L1 ALDH1L2 ALDH2 ALDH5A1 ALDH7A1 ARL2 ATAD3A ATP5F1A ATP5F1B ATP5F1C ATP5F1D ATP5IF1 ATP5MK ATP5PB ATP5PD ATP5PF ATP5PO ATPAF1 BCAT2 BCKDHA BCKDK BCS1L C1QBP CARS2 CBR4 CDH2 CDK5RAP1 CISD3 CLPX COQ3 COQ5 COQ8A COQ8B COX4I1 COX5A COX5B COX7C CRYZ CS CYC1 CYP51A1 DAP3 DARS2 DBT DHTKD1 DHX30 DLD DMAC2L DNAJA3 EARS2 ECH1 ECHDC1 ECHS1 ECI1 ECI2 EEF1A1 ELAC2 ERAL1 ETFA ETFB FAM162A FARS2 FASTKD2 FASTKD4 FASTKD5 FDX1 FDX2 FDXR FECH FH FMC1 FOXRED1 FXN GADD45GIP1 GARS1 GATC GATD3 GCDH GCSH GFM1 GFM2 GLDC GLS GLUD1 GOT2 GPT2 GRPEL1 GRSF1 GSR GTPBP8 H2BC11 H4C1 HADH HADHA HADHB HDHD3 HNRNPA2B1 HSCB HSD17B10 HSDL2 HSPA9 HSPD1 HSPE1 IARS2 IDH2 IDH3A IDH3B IDH3G IMMT ISCU ISOC2 IVD KGD4 L2HGDH LAP3 LARS2 LETM1 LONP1 LRPPRC LRRC10B LYPLAL1 LYRM7 MACROD1 MALSU1 MARS2 MCCC2 MCU MDH2 ME2 METTL15 METTL9 MGME1 MIPEP MMUT MPC2 MPST MRM3 MRPL1 MRPL12 MRPL13 MRPL14 MRPL16 MRPL19 MRPL2 MRPL20 MRPL22 MRPL24 MRPL27 MRPL28 MRPL30 MRPL32 MRPL33 MRPL34 MRPL36 MRPL37 MRPL38 MRPL39 MRPL4 MRPL40 MRPL41 MRPL44 MRPL45 MRPL46 MRPL47 MRPL54 MRPL55 MRPL58 MRPS10 MRPS11 MRPS15 MRPS17 MRPS18A MRPS18B MRPS18C MRPS2 MRPS22 MRPS25 MRPS26 MRPS27 MRPS30 MRPS31 MRPS34 MRPS35 MRPS5 MRPS6 MRPS7 MRPS9 MSRB2 MT-ATP8 MT-CO3 MT-ND1 MTERF4 MTHFD1L MTHFD2 MTIF2 MTIF3 MTNAP1 MTO1 MTRES1 MTRFR NADK2 NDUFA10 NDUFA12 NDUFA2 NDUFA5 NDUFA6 NDUFA7 NDUFAB1 NDUFAF1 NDUFAF2 NDUFAF3 NDUFAF4 NDUFAF5 NDUFAF6 NDUFB11 NDUFB3 NDUFB4 NDUFB6 NDUFB9 NDUFS1 NDUFS2 NDUFS3 NDUFS6 NDUFS7 NDUFS8 NDUFV3 NENF NFATC3 NFS1 NGRN NIPSNAP3A NNT NOA1 NSUN2 NT5DC2 NUBPL OAT OGDH OXA1L OXCT2 PAM16 PARL PC PDGFRB PDHA1 PDHB PDHX PDK1 PDK3 PDPR PITRM1 PKM PLPBP PMPCA PMPCB PNKD PNPT1 POLDIP2 POLG PPA2 PPP2R1A PRDX1 PRDX3 PREPL PRORP PTCD3 PTGR3 PYCR2 QTRT1 RCC1L REXO2 SARS2 SDHA SDHAF3 SDHB SHMT2 SLC25A11 SLC25A3 SLC30A9 SPRYD4 SSBP1 STARD9 STOML2 SUCLA2 SUCLG1 SUPV3L1 TACO1 TAGLN2 TFAM TFB2M TIMM44 TIMM50 TMEM223 TMEM65 TMLHE TRAP1 TRMT10C TRMU TSFM TST TSTD1 TUBA1A TUFM TXN2 U2AF1L4 UQCC1 UQCRC1 UQCRC2 UQCRFS1 UQCRQ VARS2 VIM VWA8 WARS2 YARS2 YWHAE

Column: 41467_2025_62756_MOESM8_ESM.xlsx-ScoI-TDRKH_protein_Fig2d_and_3c-Unnamed_1
Genes (502): AAAS AARS1 ABCE1 ABCF1 ABI1 ACBD3 ACSL4 ACTA1 ACTN1 ACTN4 ACTR3 ADK ADSS2 AGK AGL AHCY AIFM1 AK2 AKAP1 ALDH1A2 ALDH2 ANAPC1 ANXA1 ANXA2 ANXA4 ANXA6 ANXA7 AP1G1 AP1M1 AP3D1 APOO ARF1 ARFGAP1 ARHGAP17 ARL6IP5 ARMC10 ARMCX3 ATAD1 ATAD3B ATIC ATP6V1G1 ATXN2L BAG3 BCL2L1 BID BUB1B BUB3 C8orf33 CACYBP CALD1 CALM3 CAND1 CANX CAP1 CAPN2 CAPNS1 CARHSP1 CCT2 CCT5 CCT6A CCT8 CD2AP CDK5RAP3 CDV3 CEP170 CEP55 CHCHD3 CHCHD4 CHCHD6 CHORDC1 CIBAR2 CKMT1B CLINT1 CLPB CMC2 CNBP CNN3 COG7 COG8 COMMD1 COMTD1 COPB2 CORO7 COX15 COX20 COX6B1 COXFA4 CPNE3 CPOX CRK CRMP1 CSK CSRP2 CTNNB1 CTPS1 CTTN CUL2 CUTA CYC1 CYCS CYP51A1 CYSTM1 DBN1 DBNL DCTPP1 DDB1 DDI2 DDRGK1 DDX1 DDX19A DDX39B DDX3X DENR DHFR DIABLO DNAJA2 DNAJC11 DNM1L DPH5 DPP3 DSP DYDC1 DYNC1H1 DYNC1I2 DYNLT1 ECH1 ECPAS EDRF1 EEF1B2 EEF1D EEF1G EEF2 EIF1AX EIF2A EIF2B4 EIF2S1 EIF3A EIF3B EIF3C EIF3D EIF3E EIF3F EIF3G EIF3H EIF3L EIF4A1 EIF4B EIF4G1 EIF4G2 EIF4H EIF5A EIF5B EIF6 ELP1 EMD ENAH ENO1 ENSA EPB41L3 ESYT1 EXD2 EZR FAM114A2 FASN FBXO17 FDFT1 FDPS FIS1 FKBP3 FKBP4 FKBP8 FLNA FLNB FSCN1 FXR2 G3BP1 G6PD GAPVD1 GARS1 GCN1 GDI2 GHITM GIGYF2 GK3 GNA14 GNPDA1 GPD2 GPX4 GSK3A GSPT1 GSR GSTO1 H2BC14 H4C16 HAX1 HDLBP HECTD4 HGS HK1 HNRNPA1 HSD17B12 HSP90AA1 HSP90AB1 HSPA4L HSPA8 HSPH1 HTRA2 IARS1 IDE IFT25 IGF2BP1 IGF2BP3 ILF2 IMMT IMPDH2 INA IPO4 IPO5 IPO8 IPO9 IQGAP1 IRS4 ISYNA1 ITCH JUP KARS1 KCTD12 KIF11 KIF5C KIFBP KPNA1 KPNA6 KPNB1 KRT18 KTN1 LAMP1 LARP1 LARP4 LARP4B LARS1 LASP1 LBR LDHA LDHB LEMD2 LSM12 LSM14A LSM2 M6PR MAP1B MAP4 MARCHF5 MARS1 MAVS MCTS1 MICU1 MICU2 MOV10 MSN MTCH2 MTFR2 MTHFD1 MTX2 MYO6 NAA15 NAMPT NAP1L1 NARS1 NDUFA13 NDUFA3 NDUFA8 NDUFB10 NDUFS5 NHLRC2 NME2 NRBP1 NUDCD3 NUDT5 NUFIP2 NUP155 NUP88 OCIAD1 OLA1 OPA1 OSBPL8 PA2G4 PABPC1 PABPC4 PACSIN2 PAIP1 PCBP1 PCBP2 PCID2 PDCD5 PDCD6IP PDLIM1 PDLIM5 PEBP1 PEF1 PFKP PGAM1 PGD PHB1 PHB2 PKM PLS3 PMM2 PPP1CC PPP1R12A PPP1R14B PPP1R2B PPP2CA PPP2R1A PPP2R2A PPP2R5D PPP5C PRDX1 PRDX2 PRKAR2A PRPS1 PRRC2A PRRC2C PSMA2 PSMC1 PSMC2 PSMC5 PSMD10 PSMD11 PSME2 PTDSS1 PTGES2 PTGR1 PTGR2 PTPN1 PXN PYGL PYM1 RAB1A RAB35 RAB5C RAB7A RACK1 RAD23A RAN RANBP2 RANBP9 RANGAP1 RAP1A RARS1 RBBP7 REEP4 RNF213 RNH1 ROMO1 RPL10A RPL11 RPL14 RPL23A RPL26 RPL26L1 RPL28 RPL29 RPL35A RPL5 RPL8 RPLP0 RPS10 RPS13 RPS2 RPS3 RPS3A RPS6 RPS9 RPTOR RRM1 RUVBL1 RUVBL2 SAAL1 SACM1L SAMD4B SAMM50 SAR1A SCO1 SCO2 SDCBP SEC16A SEC22B SEC23B SEC24A SEPTIN2 SERBP1 SF3B5 SFXN1 SH3GL1 SH3GLB1 SH3GLB2 SKP1 SLC25A10 SLC25A11 SLC25A12 SLC25A13 SLC25A19 SLC25A22 SLC25A24 SLC25A3 SLC25A32 SLC25A46 SLC25A5 SLC25A6 SLC33A2 SLC35A4 SMC1A SMC4 SNAP29 SNCB SND1 SNX12 SPAG9 SPTAN1 SPTBN1 SRM STAT3 STAU1 STIP1 STK11IP SULT1A1 SYAP1 SYBU SYNE2 SYNJ2BP TAGLN2 TARS1 TBC1D15 TBC1D5 TBCA TBCE TCAF1 TDRKH TFRC TIMM10 TIMM10B TIMM17B TIMM23 TIMM50 TIMM9 TIMMDC1 TJP1 TKT TLN1 TMEM126B TMEM177 TMEM43 TMPO TOMM20 TOMM70 TOR1AIP1 TPD52 TRAFD1 TRIM25 TSG101 TTC19 TTC4 TUBA1C TUBGCP2 U2AF1L4 UBA5 UBL5 UBQLN1 UBQLN2 UNK UPF1 UQCRQ USP10 USP14 USP5 USP9X VAT1 VCL VCP VDAC1 VDAC2 VDAC3 VIM VPS13A VPS26B VPS33B VTI1A WDR44 XPO1 XPOT YBX1 YBX3 YME1L1 YWHAB YWHAE YWHAG YWHAQ YWHAZ ZC3H7B ZC3HAV1 ZMPSTE24 ZYX

Column: 41467_2025_62756_MOESM9_ESM.xlsx-TMEM177-AGK_protein_Fig3c-d-Unnamed_1
Genes (274): AARS1 ABCF1 ABHD10 ACBD3 ACTA1 ACTL6A ACTN4 ADCK1 ADSS2 AGK AHCY AIFM1 AK2 AKAP1 ANXA2 ANXA6 APOO ARF5 ARMC10 ASNS ATAD3B ATP1A1 ATP5F1B BASP1 BOD1 CACYBP CALM3 CAP1 CAPZA1 CCT2 CCT5 CCT8 CD2AP CDV3 CERK CHCHD10 CHCHD3 CHCHD4 CHCHD6 CHORDC1 CIBAR2 CKMT1B CLPB CLTC CMC2 CNBP CNN2 COA1 COA5 COA7 COPB2 COX11 COX15 COX16 COX20 COX4I1 COX5B COX6A1 COX6B1 COXFA4 CPNE3 CPOX CS CTTN CYC1 CYCS CYP51A1 DBNL DCTPP1 DDX19A DDX3X DHFR DIABLO DMAC1 DNM1L ECH1 EEF1B2 EEF2 EIF1AX EIF3D EIF3J EIF3L EIF4A1 EIF4H EIF5A ELMOD2 EMD ENDOG ENO1 EZR FAF2 FDPS FKBP3 FKBP4 FKBP8 FLNA FLNB GATD3 GCN1 GDI2 GFPT2 GHITM GK2 GPD2 GRPEL1 GSR GSTO1 HAX1 HCCS HIGD1A HK1 HSP90AA1 HSP90AB1 HSPA8 HSPA9 HSPD1 HSPE1 HSPH1 HTRA2 HYPK IMMT IPO5 IPO8 IQGAP1 KIAA1191 KPNB1 KRT18 LDHA LDHB MAP1B MAVS MICU1 MICU2 MIEN1 MTCH1 MTCH2 MTDH MUL1 NAP1L1 NDUFA13 NDUFA3 NDUFA8 NDUFAF2 NDUFB10 NDUFB5 NDUFB7 NDUFC2 NDUFS5 NENF NHLRC2 NUDT5 OCIAD1 OLA1 OMA1 OPA1 PABPC3 PARL PDCD5 PDLIM1 PEBP1 PFKP PFN1 PGAM5 PHB1 PHB2 PKM PLS3 PPP2CA PPP2R1A PPP2R2A PRDX1 PRDX2 PRDX3 PSMC2 PTGES2 RAB1A RAB7A RACK1 RAD23A RAN RARS1 RDH13 RMDN1 RMDN3 ROMO1 RPL10A RPL26 RPL3 RPL8 RPS10 RPS13 RPS17 RPS2 RPS3A RPS9 SAMM50 SAR1A SCD SCO1 SCO2 SDCBP SEC24C SERBP1 SFXN1 SFXN2 SIRT2 SLC25A10 SLC25A11 SLC25A12 SLC25A13 SLC25A19 SLC25A22 SLC25A24 SLC25A3 SLC25A32 SLC25A5 SLC25A6 SLC35A4 SNAP29 SPAG9 SSBP1 STIP1 STX7 SULT1A1 SYAP1 SYNJ2BP TAGLN2 TBCA TBCB TBCE TDRP TIMM10 TIMM10B TIMM13 TIMM17A TIMM17B TIMM21 TIMM23 TIMM29 TIMM50 TIMM9 TIMMDC1 TLN1 TMEM126B TMEM177 TMEM43 TOMM20 TOMM40 TOMM70 TRABD TRAP1 TRIAP1 TRMT10C TSG101 TTC19 TUBA1C TUFM UBA5 UBA52 UBAP2L UQCC4 UQCRQ VCP VDAC1 VDAC2 VDAC3 VIM YBX1 YME1L1 YWHAB YWHAE YWHAQ YWHAZ ZMPSTE24

Column: 41467_2025_62756_MOESM10_ESM.xlsx-ICAX_in_shControl_and_shMIC60-Unnamed_1
Genes (221): ACAT1 ACTG1 ACTG2 ACTN1 AFG3L2 AGK AIFM1 AK2 ALDH18A1 ALDH2 ANKRD7 ANXA6 APOOL ARF5 ARL2 ATAD3B ATP5F1A ATP5F1B BASP1 BOD1 CACYBP CALM3 CAP1 CHCHD10 CHCHD3 CHCHD4 CHCHD6 CHORDC1 CKMT1A CLPB CMC2 COA1 COA7 COX11 COX15 COX16 COX20 COX4I1 COX5A COX5B COX6B1 COX7C COXFA4 CPOX CS CYC1 CYP51A1 CYP7B1 DGKA DIABLO DMAC1 ECH1 EEF1A1 EEF2 EIF3L EIF4A2 EIF4H EIF5A ENDOG ENO1 ETFB FIS1 FKBP8 FLNA GADD45GIP1 GCN1 GFM1 GHITM GK3 GOT2 GPD2 GRPEL1 GSR HAX1 HCCS HIGD1A HIGD2A HK1 HSP90AA1 HSP90AB1 HSPA1B HSPA9 HSPD1 HSPE1 HTRA2 IARS2 IMMT ISOC2 KCTD12 KGD4 KIAA1191 LACTB LDHA LDHB LETM1 LONP1 LRPPRC MCCC2 MDH2 MICOS10 MICU1 MICU2 MIPEP MRPL13 MRPL39 MTCH1 NAP1L1 NDUFA13 NDUFA3 NDUFA8 NDUFAB1 NDUFAF2 NDUFAF4 NDUFB10 NDUFB7 NDUFB9 NDUFC2 NDUFS3 NDUFS5 NNT OCIAD1 OMA1 OPA1 OXCT2 PALLD PARL PDCD5 PDHA2 PDLIM1 PEBP1 PFKP PFN1 PGAM5 PGD PHB1 PHB2 PHLDB1 PKM PMPCA PPP2R1A PPP2R2A PRDX1 PRDX3 PTCD3 PTGES2 PYCR2 RAD23A RDH13 RMDN1 ROMO1 RPL10A RPL26 RPL8 RPS2 RPS21 RPS3A RPS9 SAMM50 SCO1 SCO2 SEPTIN4 SERAC1 SFXN1 SFXN2 SHMT2 SLC25A10 SLC25A11 SLC25A12 SLC25A13 SLC25A19 SLC25A24 SLC25A3 SLC25A30 SLC25A32 SLC25A5 SLC25A6 SLC35A4 SMIM20 SNAP29 SNCB SSBP1 STX7 SUOX SURF1 SYAP1 SYNJ2BP TAGLN2 TEX264 TIMM10 TIMM10B TIMM13 TIMM17A TIMM17B TIMM21 TIMM23B TIMM29 TIMM50 TIMM9 TIMMDC1 TMEM126B TMEM177 TRABD TRAP1 TRIAP1 TTC19 TTN TUBA1B TUFM UBA5 UQCC4 UQCC5 UQCRC2 UQCRFS1 UQCRQ VDAC1 VDAC2 VDAC3 VIM YME1L1 YWHAE ZC3H13

Column: 41467_2025_62756_MOESM11_ESM.xlsx-TMEM177_BAM15_protein-Unnamed_1
Genes (337): AARS1 AARS2 ABCB10 ABHD10 ACAA2 ACAD9 ACADM ACADSB ACAT1 ACO2 ACOT1 ACTG1 ACTG2 ACTN4 AFG3L2 AGK AHCY AIFM1 AK2 AK3 ALDH18A1 ALDH1B1 ALDH1L1 ALDH2 ALDH7A1 ANXA6 APOO APOOL ARF5 ARMC10 ATAD3B ATP5F1A ATP5F1B ATP5F1C ATP5IF1 ATP5MG ATP5MK ATP5PO ATPAF1 BASP1 BCKDHA BCKDK BOD1 C1QBP CACYBP CALM3 CAND1 CAP1 CARS2 CEP131 CERK CHCHD3 CHCHD4 CHCHD6 CISD3 CKMT1B CLPB CLPX CMC2 COA1 COA5 COX11 COX15 COX16 COX20 COX4I1 COX5A COX5B COX6B1 COX7C COXFA4 CRYZ CS CYC1 CYP51A1 DARS2 DBT DCTPP1 DGKA DHX30 DIABLO DLD DMAC1 DNAJA3 DYNLT1 EARS2 ECH1 ECHDC1 EEF2 EIF4A1 EIF4A2 EIF5A EMD ENDOG ETFA ETFB EZR FASTKD5 FDPS FDXR FH FLNB GADD45GIP1 GARS1 GCDH GCN1 GCSH GFM1 GFM2 GHITM GK2 GLDC GLS GLUD1 GOT2 GPD2 GPX1 GRPEL1 GRSF1 GSR HADHA HAX1 HCCS HIGD1A HIGD2A HK1 HSD17B10 HSDL2 HSP90AA1 HSPA1B HSPA8 HSPA9 HSPD1 HSPE1 HTRA1 HTRA2 IARS2 IDH3B IMMT IPO5 IVD KGD4 KIAA1191 LDHA LDHB LETM1 LONP1 LRPPRC LYRM7 MCCC2 MCTS1 MDH2 ME2 METTL15 MGME1 MICU1 MICU2 MIPEP MPC2 MRPL1 MRPL12 MRPL13 MRPL19 MRPL22 MRPL28 MRPL32 MRPL34 MRPL37 MRPL39 MRPL40 MRPL45 MRPL46 MRPS12 MRPS18B MRPS22 MRPS26 MRPS27 MRPS30 MRPS31 MRPS6 MRPS7 MRPS9 MT-ATP8 MT-CO2 MTCH1 MTCH2 MTNAP1 MTPAP MUL1 NAP1L1 NDUFA10 NDUFA2 NDUFA3 NDUFA8 NDUFAB1 NDUFAF1 NDUFAF2 NDUFAF4 NDUFAF5 NDUFB10 NDUFB4 NDUFB6 NDUFB9 NDUFC2 NDUFS1 NDUFS2 NDUFS3 NDUFS5 NDUFS8 NENF NFS1 NHLRC2 NNT OAT OCIAD1 OGDH OMA1 OPA1 OXCT2 PAM16 PARL PC PDCD5 PDHA1 PDHX PDLIM1 PDPR PFN1 PGAM5 PGD PHB1 PHB2 PISD PITRM1 PKM PLS3 PMPCA PMPCB PNKD PNPLA8 PNPT1 PPA2 PPIF PPP2R1A PPP2R2A PRDX1 PRDX3 PTCD3 PTGES2 PTGR3 PYCR2 RACK1 RAD23A RCC1L RDH13 REXO2 RMDN1 ROMO1 RPL26 RPL8 RPS13 RPS21 RPS9 SAMM50 SARS2 SCO1 SCO2 SDHA SFXN1 SFXN2 SHMT2 SLC25A1 SLC25A10 SLC25A11 SLC25A12 SLC25A13 SLC25A19 SLC25A24 SLC25A3 SLC25A32 SLC25A6 SLC30A9 SLC35A4 SNAP29 SPRYD4 SSBP1 STOML2 SUCLG1 SUPV3L1 SURF1 SYAP1 TAGLN2 TDRP TFAM TIMM10 TIMM10B TIMM13 TIMM17A TIMM17B TIMM21 TIMM23 TIMM29 TIMM44 TIMM50 TIMM9 TIMMDC1 TMEM126B TMEM14C TMEM177 TMEM43 TOMM20 TOMM40 TOMM70 TRAP1 TRIAP1 TRMT10C TST TTC19 TUBA1B TUBB TUFM UQCC1 UQCC4 UQCC5 UQCRC1 UQCRC2 UQCRFS1 UQCRQ VARS2 VDAC1 VDAC2 VDAC3 VIM YBX1 YME1L1 YWHAE YWHAZ

Column: 41467_2025_62756_MOESM12_ESM.xlsx-Isobaric_quantification_results-Unnamed_1
Genes (242): AARS2 AASS ABAT ABCB7 ABHD10 ACAA2 ACAD9 ACADM ACADSB ACAT1 ACO2 ACOT2 ACOT9 ACSF2 ACSS1 ACSS3 ACTB AFG3L2 ALAS1 ALDH18A1 ALDH1B1 ALDH2 ALDH4A1 ALDH5A1 ALDH7A1 ARG2 ATAD3A ATP5F1A ATP5F1B ATP5F1C ATP5F1E ATP5MG ATP5MK ATP5PB ATP5PD ATP5PO ATPAF1 BCKDHA BCKDHB BCKDK C1QBP CARS2 CCDC51 CISD3 CLPP CLPX COASY COQ5 COX4I1 COX5A COX5B COX7A2L COX7C CRAT CRYZ CS DAP3 DARS2 DBT DHX30 DLD DMAC2 DMAC2L DNAJA3 DTYMK EARS2 ECH1 ECHS1 ECI2 EEF1A2 ERAL1 ERH ETFB ETHE1 FASTKD2 FECH FH FHIT FOXRED1 GADD45GIP1 GATC GATD3 GCSH GFM1 GLDC GLRX5 GLS GLS2 GLUD1 GRPEL1 GRSF1 H4C1 HADH HADHA HARS2 HDHD3 HINT2 HSD17B10 HSDL2 HSPA1B HSPA9 HSPD1 HSPE1 IARS2 IDH2 IDH3A IDH3B IMMT ISOC2 IVD KGD4 LDHA LETM1 LIAS LONP1 LRPPRC LYRM7 MCCC2 MCU MDH2 ME2 MGME1 MIPEP MPC2 MRPL12 MRPL13 MRPL15 MRPL20 MRPL21 MRPL22 MRPL27 MRPL34 MRPL37 MRPL39 MRPL40 MRPL41 MRPL42 MRPL45 MRPL46 MRPL55 MRPS10 MRPS11 MRPS15 MRPS17 MRPS18B MRPS22 MRPS23 MRPS27 MRPS31 MRPS34 MRPS6 MRPS7 MRPS9 MSRB2 MTERF4 NADK2 NAXE NDUFA10 NDUFA2 NDUFAB1 NDUFAF2 NDUFAF3 NDUFAF4 NDUFAF6 NDUFB11 NDUFB4 NDUFB6 NDUFB9 NDUFS1 NDUFS3 NDUFS6 NDUFS7 NDUFS8 NFS1 NIPSNAP1 NIPSNAP3A NNT NOA1 NT5DC2 NTPCR NUDT19 OAT OGDH OXA1L OXCT1 OXSM PAM16 PARK7 PCCB PDHA1 PDHB PDK1 PDK3 PDPR PITRM1 PLPBP PMPCA PMPCB PNKD PNPT1 PPA2 PRDX3 PTCD3 QRSL1 SARS2 SDHA SDHB SHMT2 SLC25A11 SLC25A21 SLC25A24 SLC25A3 SLC25A5 SLC30A9 SPG7 SPRYD4 SSBP1 STOML2 SUPV3L1 TAGLN2 TAMM41 TARS2 TFAM TIMM44 TIMM50 TMEM223 TMEM70 TRAP1 TRIM28 TRMT10C TRUB1 TSFM TST TUFM TWNK TXNRD2 UQCC1 UQCRB UQCRC2 VARS2 VWA8 ZC3H14

Column: 41467_2025_62756_MOESM12_ESM.xlsx-TMT_efficiency_Group_I-Unnamed_1
Genes (380): AARS2 AASS ABAT ABCB10 ABCB7 ABHD10 ACAA2 ACAD10 ACAD9 ACADM ACADSB ACAT1 ACO2 ACOT2 ACOT9 ACSF2 ACSF3 ACSS1 ACSS3 ACTB ADGB AFG3L2 AK3 ALAS1 ALDH18A1 ALDH1B1 ALDH2 ALDH4A1 ALDH5A1 ALDH7A1 ANKUB1 ARG2 ARPIN ATAD3A ATP5F1A ATP5F1B ATP5F1C ATP5F1D ATP5IF1 ATP5MG ATP5MK ATP5PB ATP5PD ATP5PF ATP5PO ATPAF1 ATPAF2 BCAT2 BCKDHA BCKDHB BCKDK BLTP1 BPHL BRPF3 C1QBP CARS2 CBR4 CCDC51 CDK5RAP1 CHST7 CISD3 CLPP CLPX COASY COQ5 COQ8A COQ8B COX4I1 COX5A COX5B COX7A2 COX7A2L COX7C CPD CPT2 CRAT CRK CRYZ CS CYC1 CYP51A1 DAP3 DARS2 DBT DHTKD1 DHX30 DLAT DLD DMAC2 DMAC2L DNAJA3 EARS2 ECH1 ECHS1 ECI2 EEF1A1 EIF4A1 EIF5A ELAC2 ERH ETFA ETFB ETFRF1 ETHE1 FAM162A FAM185A FASTKD2 FASTKD4 FASTKD5 FDPS FDX2 FDXR FECH FH FHIT FLAD1 FOXRED1 GADD45GIP1 GARS1 GATC GATD3 GCDH GCSH GFM1 GFM2 GLDC GLRX5 GLS GLUD1 GOT2 GPT2 GPX1 GRPEL1 GRSF1 GSR GTPBP10 H2AX H4C1 HADH HADHA HADHB HARS2 HDHD3 HDHD5 HIBCH HSD17B10 HSDL2 HSPA1A HSPA9 HSPD1 HSPE1 IARS2 IDE IDH1 IDH2 IDH3A IDH3B IDH3G IDI1 IMMT ISCU ISOC2 IVD KGD4 KYAT3 L2HGDH LAP3 LARS2 LDHA LETM1 LIAS LONP1 LRPPRC LYRM7 MACROD1 MCCC2 MCU MCUB MDH2 ME2 METTL15 METTL17 MGME1 MIEF1 MIPEP MMUT MPC2 MRM3 MRPL1 MRPL11 MRPL12 MRPL13 MRPL15 MRPL16 MRPL19 MRPL2 MRPL20 MRPL21 MRPL22 MRPL24 MRPL27 MRPL28 MRPL30 MRPL32 MRPL34 MRPL35 MRPL36 MRPL37 MRPL38 MRPL39 MRPL40 MRPL41 MRPL45 MRPL46 MRPL49 MRPL55 MRPL9 MRPS10 MRPS11 MRPS12 MRPS15 MRPS17 MRPS18B MRPS22 MRPS26 MRPS27 MRPS28 MRPS30 MRPS31 MRPS34 MRPS35 MRPS5 MRPS6 MRPS7 MRPS9 MRS2 MSRB2 MT-ATP8 MT-ND1 MTHFD1L MTHFD2 MTIF2 MTO1 MTPAP MYB NADK2 NDUFA10 NDUFA12 NDUFA2 NDUFA5 NDUFA6 NDUFAB1 NDUFAF2 NDUFAF3 NDUFAF4 NDUFB3 NDUFB4 NDUFB6 NDUFB9 NDUFS1 NDUFS2 NDUFS3 NDUFS6 NDUFS7 NDUFS8 NDUFV1 NDUFV2 NDUFV3 NEDD4L NENF NFS1 NIPSNAP1 NLN NNT NOA1 NUBPL NUDT1 NUDT19 NUDT8 OAT OGDH OXA1L OXCT1 PAM16 PAPSS1 PARL PC PCCB PCDHB5 PDHA1 PDHB PDHX PDK1 PDK3 PDPR PITRM1 PMPCA PMPCB PNKD PNPT1 POLDIP2 POLG PPA2 PPIF PPP1R3A PRDX3 PREPL PTCD3 PTGES2 PTGR3 PYCR2 RARS2 RBM25 RCC1L REXO2 RNASEH1 RPUSD3 RTN4IP1 SAMD5 SARS2 SDHA SDHAF3 SDHB SETX SHMT2 SKIC3 SLC14A1 SLC25A11 SLC25A13 SLC25A20 SLC25A21 SLC25A22 SLC25A24 SLC25A3 SLC25A5 SLC30A9 SPR SPRYD4 SSBP1 STOML2 SUCLA2 SUCLG1 SUCLG2 SUPV3L1 TACO1 TAMM41 TARS2 TEFM TERT TFAM TFB1M TIMM44 TIMM50 TMEM126A TMEM65 TMEM69 TMEM70 TMLHE TRAP1 TRMT10C TSFM TST TUBA1B TUFM TXN2 TXNRD2 UGGT2 UQCC1 UQCRB UQCRC1 UQCRC2 UQCRFS1 UQCRQ USP7 UTRN VARS2 VWA8 WARS2 XRRA1 ZNF483

Column: 41467_2025_62756_MOESM12_ESM.xlsx-TMT_efficiency_Group_II-Unnamed_1
Genes (442): AARS2 AASS ABAT ABCB10 ABCB7 ABHD10 ACAA2 ACAD10 ACAD9 ACADM ACADSB ACAT1 ACO2 ACOT2 ACOT9 ACSF2 ACSF3 ACSS1 ACSS3 ACTB ACTN4 ADGB ADO AFG3L2 AGPAT5 AK3 ALAS1 ALDH18A1 ALDH1B1 ALDH2 ALDH4A1 ALDH5A1 ALDH7A1 ARG2 ARID3B ARL2 ARPC3 ARPIN ASIC1 ATAD3A ATP5F1A ATP5F1B ATP5F1C ATP5F1D ATP5IF1 ATP5ME ATP5MG ATP5MK ATP5PB ATP5PD ATP5PF ATP5PO ATPAF1 ATPAF2 ATR BCKDHA BCKDHB BCKDK BPHL BRPF3 C1QBP C6orf136 C8B C8orf82 CA5B CARS2 CBR4 CCDC51 CDH24 CDK5RAP1 CHST7 CISD3 CLPP CLPX CLTC COASY COL6A6 COQ3 COQ5 COQ7 COQ8A COQ8B COQ9 COX4I1 COX5A COX5B COX7A2 COX7A2L COX7C CPD CPT2 CRYZ CS CYP51A1 CYP7B1 D2HGDH DAP3 DARS2 DBT DDX17 DGUOK DHTKD1 DHX30 DLAT DLD DMAC2 DMAC2L DNAJA3 DTYMK EARS2 ECH1 ECHDC1 ECHS1 ECI2 EEF1A1 EEF2 EIF4A1 EIF5A ELAC2 ERAL1 ERH ETFA ETFB ETFRF1 ETHE1 FAHD1 FAM162A FARS2 FASTKD2 FASTKD4 FASTKD5 FDPS FDX1 FDX2 FDXR FECH FH FHIT FLAD1 FOXRED1 FXN GADD45GIP1 GARS1 GATC GATD3 GCDH GCSH GFM1 GFM2 GLDC GLRX2 GLRX5 GLS GLS2 GLUD1 GOT2 GPT2 GPX1 GRPEL1 GRSF1 GTPBP10 GUF1 H2AX H4C1 HADH HADHA HADHB HARS2 HDHD3 HDHD5 HINT2 HNRNPA1 HNRNPL HSD17B10 HSDL2 HSPA1A HSPA9 HSPD1 HSPE1 IARS2 IDH2 IDH3A IDH3B IDH3G IDI1 IGF1R IMMT ISCU ISOC2 IVD KATNA1 KGD4 L2HGDH LAP3 LARS2 LDHA LETM1 LIAS LONP1 LRPPRC LYRM7 MACROD1 MCCC2 MCU MCUB MDH2 ME2 METTL15 METTL17 MGME1 MIEF1 MIPEP MMUT MPST MRM3 MRPL1 MRPL11 MRPL12 MRPL13 MRPL15 MRPL16 MRPL19 MRPL2 MRPL20 MRPL21 MRPL22 MRPL24 MRPL27 MRPL28 MRPL32 MRPL34 MRPL35 MRPL36 MRPL37 MRPL38 MRPL39 MRPL40 MRPL41 MRPL45 MRPL46 MRPL49 MRPL54 MRPL55 MRPL9 MRPS10 MRPS11 MRPS12 MRPS15 MRPS17 MRPS18B MRPS2 MRPS22 MRPS24 MRPS26 MRPS27 MRPS28 MRPS30 MRPS31 MRPS34 MRPS35 MRPS5 MRPS6 MRPS7 MRPS9 MRS2 MSRB2 MT-ATP8 MT-ND1 MTERF4 MTHFD1L MTIF2 MTIF3 MTO1 MTPAP MTRF1L MTRFR MYB NADK2 NAXE NDUFA10 NDUFA12 NDUFA2 NDUFA5 NDUFA6 NDUFAB1 NDUFAF2 NDUFAF3 NDUFAF4 NDUFAF5 NDUFAF7 NDUFB11 NDUFB3 NDUFB4 NDUFB6 NDUFB8 NDUFB9 NDUFS1 NDUFS2 NDUFS3 NDUFS6 NDUFS7 NDUFS8 NDUFV1 NDUFV2 NDUFV3 NENF NFS1 NIPSNAP1 NIPSNAP2 NLN NLRP10 NNT NOA1 NSUN2 NT5DC2 NUBPL NUDT19 NUDT6 NUDT8 OAT OGDH ORC5 OSGEPL1 OXA1L OXCT1 PAM16 PARL PC PCCB PCDHB5 PDHA1 PDHB PDHX PDK1 PDK3 PDP1 PDPR PDSS2 PITRM1 PLPBP PLS3 PMPCA PMPCB PNKD PNPT1 POLDIP2 POLG PPA2 PPIF PPP1R3A PPP2R3C PRDX1 PRDX3 PREPL PRORP PTCD3 PTGES2 PTGR3 PUS1 PYCR2 QRSL1 RARS2 RBFA RCC1L REXO2 RHOA RMND1 RNASEH1 RPS10 RPUSD3 RRAS2 RTN4IP1 SARS2 SDHA SDHAF3 SDHB SHMT2 SKIC3 SLC14A1 SLC1A3 SLC25A11 SLC25A13 SLC25A16 SLC25A20 SLC25A22 SLC25A24 SLC25A3 SLC25A5 SLC30A9 SOD2 SOS1 SPG7 SPR SPRYD4 SSBP1 STOML2 STT3B SUCLA2 SUCLG1 SUCLG2 SUPV3L1 TACO1 TAGLN2 TAMM41 TARS2 TFAM TIMM44 TIMM50 TIMMDC1 TMEM223 TMEM69 TMEM70 TMLHE TRAP1 TRIM28 TRMT10C TRMT11 TRNT1 TRUB1 TSFM TST TUBA1B TUFM TXN2 TXNRD2 U2AF1 UQCC1 UQCC2 UQCRB UQCRC1 UQCRC2 UQCRFS1 UQCRQ USP7 UTRN VARS2 VIM VWA8 WARS2 WDR11 YWHAE ZNF483
